Paper: PMC4672057
Gene lists read by software from the paper's tables and supplementary files (Rummagene). Names were converted to human gene symbols, whatever the organism studied; row order is not kept.

Column: fmicb-06-01343.nxml--Gene_symbola
Caption: observed in the HIS sample, such as SERPINA5, C1INH and cortisol-binding globulin (SERPINA6) (Table **4**)  Identified proteins belonging to the SERPIN familySERPINA1SERPINA3SERPINA4SERPINA5SERPINA6SERPINA7SERPINA8SERPINA10SERPINC1SERPIND1SERPINF1SERPINF2SERPING1
Genes (46): SERPINA1, VWF, F12, C6, C9, PLG, SERPING1, C2, KNG1, F10, CPB2, HBB, F7, F9, ELP1, PROC, C4BPA, GP5, FGB, HRG, C5, FN1, F13B, C4BPB, KLKB1, SERPINF2, SERPINA10, SERPINC1, F2, VTN, C3, PROS1, MASP2, F5, F13A1, SERPINA5, HPSE, GPLD1, A2M, HABP2, FGA, COLEC11, CFI, FGG, FH, C7

Column: fmicb-06-01343.nxml--Gene_name
Genes (13): SERPINF2, SERPINA4, SERPINA7, SERPINA5, SERPINF1, SERPIND1, SERPINA10, SERPINC1, SERPINA3, SERPINA6, SERPING1, AGT, SERPINA1
